Paper: PMC4711003
Source: Rummagene, which extracts columns of genes from supplementary tables. Genes are given as human symbols even where the study used another organism, and not in the table's order.

Column: 13059_2015_863_MOESM6_ESM.xlsx-MO-to-iDC-specific-Unnamed_2
Genes (103): ABHD12 ACOX3 ADAMTSL4 AHRR AIG1 ANXA11 AP2A2 BCAR3 BCL7A C11orf58 C21orf91 CALM1 CAPRIN2 CCDC102B CCL8 CHD1L CHID1 CLEC4G CREBBP CSF1R CSF2RB CTNS CYB561D1 CYBC1 DDB1 DENND2B DIO1 DMWD DNM1 DUOX1 EPN2 ESPNL EXT1 FAM193A FARP1 FCER2 GATD3 GNG7 GPT GSTT1 HEXA HOMER2 INTS3 IRF5 ISYNA1 ITPRIPL2 KLHL3 LAMP3 LPP MBNL1 MFSD6 NAGPA NFATC3 P3H1 PACS2 PDGFC PFAS PHETA1 PHTF2 PIP5K1C PIPOX PLEKHA5 PPM1M PPP1R7 PREP PSTPIP2 PXYLP1 PYGB RAMP1 RBMS2 RFXAP RNF13 RUNX1 S100A5 SAMD12 SCARB1 SCLY SERPINF2 SLAMF1 SLC22A23 SLC27A3 SLC35E3 SLC9A5 SMAD1 SORBS3 SPR STK32C SUFU SYNJ2 TAFA3 TAL1 TBL1XR1 TEX264 TIAM1 TJP2 TMEM201 TMEM266 TRIB2 UBE2Z WDR81 YIPF4 ZC3H12D ZNF217

Column: 13059_2015_863_MOESM6_ESM.xlsx-Mo-to-iMAC-specific-Unnamed_2
Genes (175): A2M ABCA6 ABCC4 ABHD2 ABHD6 ADAM10 ADGRD1 AFDN ALAS1 ALOX5AP AMPD3 ANKRD22 ARFIP2 ARHGEF10L ARID5B ARSB ASAP2 ASPH BCAT1 BMERB1 BTBD7 C2CD2 CAB39L CBL CCL4L1 CCR2 CCRL2 CD180 CD200R1 CD40 CD58 CD84 CHI3L1 CLIP4 CPM CTNND1 CUL4A DAAM1 DAB2 DCUN1D3 DDO DENND2D DNAJB5 DNASE2B DNMT3A DOT1L DRAM1 DTNA DTX2 DTYMK E2F7 EIF4E EMP1 ENG ETS1 FABP3 FAM20C FGGY FNDC3B GEM GJB2 GPD2 GPR68 GPSM2 GTF2H3 HIVEP1 HIVEP3 HMOX2 HNMT HSD17B14 HTRA1 IGF2R IKBKE IL1A IL1B IL21R IL24 INHBA ITGB1BP1 ITGB5 ITPR1 ITPR2 KCNMA1 KCNN4 KMO KRT79 LIMS1 LPAR1 LPXN MAD1L1 MAP7 MITF MKNK1 MMP9 MPDU1 MR1 MSR1 MTFMT MYLK MYO1C MYO1E NCEH1 NEK6 NFE2L1 NUMB OLFML3 OPN3 P2RX7 PALM2AKAP2 PAPSS1 PCID2 PKP4 PLB1 PLD3 PLOD3 PMFBP1 POP4 PPARD PPHLN1 PPP2R3A PRKCA PSD3 PTPRJ PYCARD RBM47 RCAN1 RCBTB2 RGS16 RIN2 RIOX2 RNF121 S100A16 SAMD9 SBNO2 SCOC SDCCAG8 SEC22B SERINC5 SH3BP4 SH3PXD2A SH3PXD2B SHMT2 SIGLEC9 SLC12A8 SLC22A5 SLC39A10 SLC39A14 SMCO4 SPARC SPATS2 SPRED1 SPRED2 SQOR STAC TACSTD2 TIPE1 TMEM165 TNC TNFAIP6 TNFRSF9 TNS3 TRAF1 TRIM24 TTF2 TUBA1C UBE2W UNG USP12 USP2 VGLL4 VPS37C WDR73 ZNF365 ZNF710 ZSWIM4

Column: 13059_2015_863_MOESM6_ESM.xlsx-common-Unnamed_2
Genes (162): ABCC3 ABCC5 ABR ACP2 ACP5 ACTN1 ADAM12 ADIPOR2 ADORA3 ADPRH AGRN ANKH ANXA2 AQP3 ARHGAP10 ARMC10 ASAP1 ATL3 ATXN1 BAIAP2 BCL6 BMAL2 BTBD10 BTN2A2 C1QA C1QB C1QC CALM2 CCL13 CCL22 CCL24 CCND2 CCR5 CD1B CD1C CD1E CD209 CD276 CD59 CD80 CHST11 CIITA CLEC10A CLN5 CLTC CNIH3 CPSF3 CTSB CTSZ CYFIP1 DAGLA DAXX DCANP1 DHRS9 DOCK10 DOK1 DPH2 DPYSL2 DRC9 EGR2 EHF ERCC4 ESR1 EVL EXOC2 FBXL18 FCRL6 FCRLB FHOD1 FILIP1L FKBP5 FLT1 FMNL2 FNDC3A FNIP2 FOXK2 FPR3 GABARAPL2 GNL3 GNPDA1 GPNMB GSN GTF2E1 HEATR5A HEG1 IGSF6 IL1RN IL7R ITGAM KIFC3 LHFPL2 LRP8 LRRC8C MAML2 MBP MGLL MRAS MRTO4 MYOF NAA25 NDRG2 NEK7 NIBAN1 NIBAN2 NOM1 P2RY6 PARP1 PCYT1A PDCD11 PDE4DIP PDIA4 PDXK PEA15 PMEPA1 PPAN-P2RY11 PPARG PRKAR1A PRORP RBPJ RFTN1 RGS12 RHEB RPA2 RPS6KA1 RPS6KA2 RRP1B RUFY1 RUVBL1 SEMA7A SERPINE1 SKI SLAMF8 SLC16A3 SLC25A40 SLC38A9 SLC6A12 SLC7A11 SLC7A8 SNX8 SPOCD1 ST3GAL2 ST7 TBC1D14 TIPE3 TM4SF19 TMED7-TICAM2 TMEM273 TNS1 TOLLIP TOR1AIP2 TRERF1 TRIM35 TRIP11 TRPV1 TSPAN17 TTC7B VASH1 YPEL4 YWHAG ZMYND8 ZNF366 ZNF672

Column: 13059_2015_863_MOESM6_ESM.xlsx-Poised_iDC_differentiation-Unnamed_2
Genes (31): ARFRP1 BACH2 BMP1 CASP7 CD86 ICAM1 IL40 IL7R KLF6 LRRC61 MGLL MR1 MYL5 NAA25 NEURL3 PDE4DIP PIK3CA PRR5L RNF19A RPA2 RUFY3 SBNO2 SEMA7A SIL1 SLAMF1 SLC26A9 SMAD6 TG ZBTB17 ZNF267 ZNF827

Column: 13059_2015_863_MOESM6_ESM.xlsx-Poised_iMAC_differentiation-Unnamed_2
Genes (54): ACSL1 ACVRL1 AGPAT4 APBB2 BACH1 BMERB1 C2 CCL20 CHI3L2 CTNND2 EHBP1L1 EHD2 ETS1 FBXO32 FCRLA FCRLB FOXP1 GJB2 GSTT4 HECW2 HIVEP1 HNMT IFI6 IGF1R IL1A IL1B INHBA ITGA9 ITIH1 KRT6A LOXL2 LRP5 NFE2L1 OTUD7B PRDM7 RCAN1 RHBDF2 RORA SAMD9 SEMA4B SIK3 SLC1A2 SLC39A14 SLC41A1 STAP2 SVIL TGFA TMEM207 TMEM71 TNFAIP6 TNFRSF9 WFDC10B XAF1 ZBTB20

Column: 13059_2015_863_MOESM6_ESM.xlsx-Poised_common-Unnamed_2
Genes (19): AGRN AIM2 ARID5B BMAL2 C1S CD80 CFB CFLAR DRC9 DUSP5 EHF LAMP3 PRKAR1B RFTN1 RGS16 SLC22A23 SYNPO TRIM31 TRIM69

Column: 13059_2015_863_MOESM2_ESM.xlsx-Hypo_MO-iDC-Unnamed_7
Genes (504): ACMSD ACP2 ACSL1 ACSM5 ADGRD1 ADIPOR2 ADISSP ADPRH AFF3 AGPAT4 AGRN AHRR AIG1 AIM2 AIRE AKR1D1 ALOX5 ANKH ANKRD11 ANKRD24 ANKRD55 ANPEP AP2A2 APOBR ARAP3 ARGLU1 ARHGAP10 ARHGAP31 ARHGEF17 ARHGEF28 ARID3A ARID5B ASAP1 ASB1 ASB2 ATG14 ATL3 ATMIN ATP1A2 ATP6V0E1 AVPI1 BCAM BCAR3 BCAT1 BLOC1S1 BMAL2 BMP1 BOC BTBD10 BTBD19 BTG2 C1QA C1QB C5AR2 C6orf132 C8orf76 CALM2 CAMSAP1 CAPZB CARS2 CBFA2T3 CBX1 CCDC57 CCL13 CCL16 CCL22 CCL24 CCND2 CCNY CCR1 CCSAP CD180 CD1B CD1C CD300C CD80 CDC42EP1 CEP85 CHD1L CHID1 CHN2 CHST11 CHST15 CIITA CLEC16A CLN5 CLTC CNIH3 CNPY3 COL9A3 COLGALT1 COPZ1 CORIN CP CPNE2 CPQ CPSF3 CRAMP1 CSF1R CSF2RB CTSZ CUBN CYFIP1 DAGLA DAPK3 DCSTAMP DCUN1D3 DDAH2 DENND2D DIS3L2 DMWD DOCK10 DOK1 DOK2 DOT1L DPYSL2 DRAM1 DUSP1 DUSP22 DUSP5 EEPD1 EFHD2 EHBP1L1 EHD1 EHD2 EHF EIF4EBP1 ELMO1 EML2 EMX1 ERCC4 ERGIC1 ERN1 ESPNL ETV6 EVL EXOC2 EXT1 EXTL1 EXTL3 FAAP20 FAM107B FAM193A FAM20C FAM53B FARP1 FBXL18 FCER2 FCRL6 FCRLA FCRLB FEM1C FGF23 FHL3 FLT1 FMNL2 FNDC3A FNIP2 FOXK2 FPR3 GABARAPL2 GALNT2 GAS7 GATB GIGYF1 GNA12 GNA13 GNAQ GNG7 GNPDA1 GOLIM4 GPAT4 GPR152 GPT GRAMD4 GRHL1 GSAP GSTO1 GSTT1 GSTT4 GTF2E1 GUSB HAPSTR1 HDAC4 HEATR5A HECA HEG1 HEXA HGSNAT HLA-DPB1 HLA-DRB1 HLA-DRB5 HMOX1 HUS1 ICAM1 IFNGR1 IFT140 IGFBP6 IGFL3 IKBKE IL10 IL36R IL40 IL7R ILDR1 INPP5A INPP5B INSL4 INTS3 IQSEC1 IRF1 IRF8 ITGAE ITGAX ITGB2 ITPKB ITPRIP JADE2 KCNH4 KCNN4 KCTD10 KCTD19 KDM3B KIAA0513 KIAA1549L KIF3B KIFC1 KLF13 KLHL21 KLHL26 KLHL3 KSR1 LAMP3 LHFPL2 LILRB1 LMTK1 LOXL2 LPP LRP5 LRRC8C LTBP4 MAFK MAML2 MAML3 MAP1LC3C MAP2K2 MAP3K8 MB21D2 MCF2L2 MEGF6 METRNL MFSD6 MIDN MLST8 MNDA MOB3B MOGAT1 MPEG1 MPL MR1 MRPL45 MRTO4 MSANTD3 MUC21 MYDGF MYH10 MYL5 MYO15A NAA25 NAB2 NACC1 NAGPA NANOG NAXD NDUFS6 NEDD9 NEK7 NEURL3 NFIL3 NFKBIA NIBAN1 NOM1 NOP58 NR1D1 NRIP1 NSMCE2 NUBP1 P2RX7 PARP1 PBX2 PCYT1A PDCD11 PDE4DIP PDGFC PDIA4 PDXK PEA15 PEAK3 PEX14 PFAS PHETA1 PHLDA2 PHRF1 PI4K2A PI4KB PIAS1 PIEZO1 PIK3CA PIK3R5 PIM3 PINX1 PIP PIP5K1C PIPOX PLA2G4E PLBD1 PLEKHA2 PLEKHO2 PLXNA2 PLXNB2 PLXND1 POLR3E PPP1R15A PPP1R3B PPP1R7 PRDM1 PREP PRKCA PRM3 PRORP PSTPIP2 PTTG1IP PYROXD2 R3HDM2 RAB11FIP4 RAB43 RAD51B RAMP1 RAPGEF1 RAPGEF2 RASA3 RASSF2 RBMS2 RCSD1 RFNG RFTN1 RFXAP RGS10 RGS16 RHBDL3 RHEB RHOG RIN1 RIN2 RNF149 RPA2 RPH3AL RPS9 RRM2 RRP1 RRP1B RSPH3 RUFY1 RUVBL1 RXRB S100A10 S100A2 S100A5 SAMD12 SAMD9 SAP30BP SELENOI SELPLG SEMA4B SEMA6B SEPTIN9 SERINC5 SESN2 SFT2D2 SGF29 SH2B2 SH3RF1 SH3TC1 SHB SHROOM3 SIK3 SKI SLAMF1 SLAMF8 SLC12A8 SLC15A4 SLC19A1 SLC22A11 SLC25A40 SLC25A47 SLC27A3 SLC35E3 SLC38A9 SLC39A2 SLC41A1 SLC43A2 SLC49A3 SLC7A11 SLC7A5 SMG9 SND1 SNX29 SNX30 SNX8 SOCS3 SORBS3 SORCS2 SORL1 SPARC SPIDR SPIRE2 SPMIP2 SPOCD1 SPR SPTBN1 SQOR SRL SSH2 SSUH2 ST14 ST3GAL2 ST3GAL5 STK32C SUFU SUSD4 SYNJ2 TAB2 TAL1 TASP1 TBC1D16 TBL1XR1 TELO2 TG TIAM1 TIMP2 TIPE3 TM4SF19 TMCO4 TMEM144 TMEM202 TMEM266 TMEM273 TMOD3 TNC TNF TNS1 TOLLIP TOX TPRG1L TRAPPC14 TRERF1 TRIM26 TRIM31 TRIM35 TRIP11 TSC22D4 TTC7A TTC7B TTLL3 TTLL5 TTYH3 TUBA1C TUBGCP2 TYK2 UBE2Z UBXN1 UBXN11 USP15 UTP4 VASH1 VENTX VNN1 VPS37C WDFY2 WDR75 XPO6 XRN2 YIPF4 YPEL4 YWHAG ZBTB17 ZBTB47 ZBTB48 ZC3H12A ZC3H12D ZC3H3 ZCCHC14 ZCCHC24 ZDHHC24 ZFR2 ZMIZ1 ZNF217 ZNF267 ZNF354B ZNF366 ZNF395 ZNF598 ZNF672 ZNF827

Column: 13059_2015_863_MOESM2_ESM.xlsx-Hypo_iDC-mDC-UCSC_REFGENE_NAME
Genes (35): ABTB2 ACOXL ALPK3 AOAH ASAP1 BCAT1 CCL5 DLEU7 DOCK2 ENOX1 FMNL2 GAK GNA13 IQGAP1 IRF2 JADE2 KCTD19 KIF13B MACF1 MBL2 MFHAS1 NADSYN1 NEURL3 NINJ2 PINX1 RASSF4 RFTN1 SCHIP1 SIK3 SPIDR TTC19 TTYH2 TVP23A WFDC5 ZNF366

Column: 13059_2015_863_MOESM2_ESM.xlsx-Hypo_MO-iMAC-UCSC_REFGENE_NAME
Genes (734): A2M ABCA1 ABCA4 ABHD6 ACMSD ACP2 ACSL1 ACSM5 ADAM10 ADAP1 ADCY3 ADGRD1 ADIPOR2 ADISSP ADPRH AFF3 AGPAT4 AGRN AHRR AIG1 AIM2 AIRE AKR1D1 ALOX5 ALOX5AP ALPK3 AMIGO1 ANK1 ANKH ANKRD11 ANKRD22 ANKRD24 ANKRD55 ANPEP AP2A2 APOBR ARAP1 ARAP3 ARGLU1 ARHGAP10 ARHGAP31 ARHGAP32 ARHGEF17 ARHGEF28 ARID3A ARID5B ASAP1 ASB1 ASB2 ATF3 ATG14 ATL3 ATMIN ATP1A2 ATP6V0E1 AVPI1 BCAM BCAR3 BCAT1 BHLHE40 BLOC1S1 BMAL2 BMERB1 BMP1 BOC BSG BTBD10 BTBD19 BTBD7 BTG2 C11orf24 C1QA C1QB C2orf81 C5AR1 C5AR2 C6orf132 C6orf47 CACNA2D4 CALM2 CAMK1G CAMSAP1 CAPZB CARS2 CBFA2T3 CBL CCDC146 CCDC57 CCL1 CCL13 CCL22 CCL24 CCND2 CCNY CCR1 CCR2 CCSAP CD180 CD1B CD1C CD300C CD300E CD36 CD4 CD80 CD84 CDA CDC42EP1 CDH23 CELF1 CEP85 CHCHD6 CHD1L CHI3L1 CHID1 CHN2 CHRNG CHST11 CHST15 CIITA CLEC16A CLEC4F CLIP4 CLN5 CLN8 CLTC CMIP CNIH3 CNPY3 COL4A2 COL7A1 COLGALT1 COPZ1 CP CPM CPNE2 CPNE5 CPQ CPSF3 CSF1R CSF2RB CSRNP1 CTNND2 CTSK CTSZ CUBN CYFIP1 CYRIA DAAM1 DAB2 DAGLA DAPK3 DCAF5 DCANP1 DCSTAMP DCUN1D3 DDAH2 DENND2D DHRS3 DMWD DNAH17 DOCK10 DOCK2 DOK1 DOK2 DOT1L DPP9 DPYSL2 DRAM1 DRC9 DUSP1 DUSP22 DUSP5 DYNC1LI2 E2F7 EEIG2 EEPD1 EFHD2 EHBP1L1 EHD1 EHD2 EHF EIF4EBP1 ELMO1 ELOC EML2 EMP1 EMX1 ERCC4 ERGIC1 ERN1 ESPNL ESYT2 ETS1 ETV6 EVL EXOC2 EXOC6 EXTL1 EXTL3 FAAP20 FABP3 FAM107B FAM193A FAM20C FAM53B FARP1 FARS2 FBXL18 FCER2 FCGR3B FCRL6 FCRLA FCRLB FGF23 FHL3 FHOD1 FLT1 FMN1 FMNL2 FNDC3A FNDC7 FNIP2 FOS FOXK2 FPR3 FURIN GABARAPL1 GABARAPL2 GALNT6 GAS7 GATB GDPD4 GFAP GIGYF1 GJB2 GNA12 GNA13 GNAQ GNG7 GNPDA1 GOLIM4 GPAT4 GPC6 GPR152 GPR37 GPR55 GPR68 GPSM2 GPT GRAMD4 GRHL1 GRK2 GSAP GSTO1 GSTT4 GTF2E1 GTF2H3 GUSB HAMP HAPSTR1 HCAR3 HDAC4 HEATR5A HECA HECW2 HEG1 HEXA HGFAC HGSNAT HIVEP1 HLA-DMA HLA-DMB HLA-DPB1 HLA-DQA2 HLA-DRA HLA-DRB1 HLA-DRB5 HLA-E HMOX1 HSD17B14 HSPB7 HTRA1 HUS1 ICAM1 IFNGR1 IFT140 IGF1R IGF2R IGFBP6 IGFL3 IKBKE IL1B IL36R IL7R ILDR1 INPP5A INPP5B INSL4 INTS3 IQGAP1 IQSEC1 IRF8 ITGA9 ITGAD ITGAE ITGAX ITGB2 ITGB5 ITPKB ITPR2 ITPRIP JADE2 JAK1 JARID2 KCNH4 KCNN4 KCTD19 KDM3B KDM4B KIAA0513 KIF3B KLF13 KLF7 KLHL26 KLHL3 KMO KRT6A KRT79 KSR1 LAMP1 LAMP3 LAPTM5 LGI2 LHFPL2 LILRB1 LIMS1 LIPC LMCD1 LMTK1 LOC728743 LOXL2 LPAR3 LPP LRP5 LRRC8C LSM12 LTBP4 MACC1 MAFK MAML2 MAML3 MAN1A1 MAP1LC3C MAP2K2 MAP7 MAP7D1 MB21D2 MED1 MEF2D MEFV MEGF6 METRNL MIDN MIER2 MLST8 MMP9 MNDA MOB3B MOGAT1 MPEG1 MPL MR1 MRTO4 MSANTD3 MTFMT MUC21 MYL5 MYO15A MYO1E MYO1G MYO7B N4BP1 NAA25 NAB2 NACC1 NAGPA NANOG NAPG NAXD NDUFS6 NEDD9 NEK7 NEURL3 NFE2L1 NFIL3 NFKBIA NHEJ1 NIBAN1 NIBAN2 NLRC5 NOM1 NOP58 NOTCH4 NPC2 NR1D1 NRIP1 NSMCE2 NT5DC3 NUBP1 OLFML3 OTUD7B P2RX7 PACS1 PAG1 PAPSS1 PARP1 PBX2 PCYT1A PDCD11 PDE4DIP PDGFRB PDIA4 PDXK PEA15 PEAK3 PEX14 PFDN1 PGS1 PHLDA2 PHRF1 PI4K2A PI4KB PIEZO1 PIK3CA PIK3R5 PIM3 PINX1 PIP PIP5K1C PIPOX PLA2G4E PLBD1 PLEK PLEKHA2 PLEKHG3 PLEKHO2 PLOD3 PLSCR1 PLXNA2 PLXNB2 PLXND1 PNPLA3 POC1B POLR3E PPARGC1B PPP1R15A PPP1R15B PPP1R3B PPP2R3A PPTC7 PRDM1 PRKAG2 PRKCA PRKCE PRORP PRPF8 PRR12 PSCA PSD PSD3 PSORS1C1 PSTPIP2 PTPN6 PTPRA PTPRJ PTTG1IP R3HCC1L R3HDM2 RAB11FIP4 RAB17 RAB40B RAB43 RAD51B RAPGEF1 RAPGEF2 RASA3 RASSF2 RBM33 RBM47 RCBTB2 RCSD1 RDH5 RFNG RFTN1 RFXAP RGS10 RGS16 RHBDL3 RHEB RHOG RIN1 RIN2 RNF149 RNF169 ROPN1L RORA RPA2 RPS18 RPS9 RRM2 RRP1B RSPH3 RTF2 RUFY1 RUVBL1 RXRA RXRB S100A10 S100A11 S100A16 S100A3 S100A5 SAMD12 SAMD9 SAP30BP SBNO2 SCOC SCRT2 SDC3 SDCCAG8 SEC22B SELENOI SELPLG SEMA4B SEMA6B SEPTIN9 SERINC5 SESN2 SFT2D2 SGF29 SH2B2 SH2D4A SH3BP4 SH3PXD2A SH3PXD2B SH3RF1 SH3RF3 SH3TC1 SHB SHC4 SHROOM3 SIGLEC9 SIK3 SKI SLAMF8 SLC10A6 SLC12A8 SLC15A4 SLC19A1 SLC1A2 SLC1A7 SLC22A11 SLC22A5 SLC25A37 SLC25A40 SLC25A47 SLC35E2B SLC37A1 SLC38A9 SLC39A2 SLC41A1 SLC43A2 SLC49A3 SLC51B SLC7A11 SLC7A5 SMAD7 SMCO4 SMG9 SMPD3 SND1 SNX29 SNX30 SNX33 SNX8 SOCS3 SORBS3 SORCS2 SORL1 SPARC SPATS2 SPEN SPIDR SPMIP2 SPMIP3 SPOCD1 SPR SPRED1 SPRED2 SPTBN1 SQOR SRGAP1 SRI SSH2 SSUH2 ST14 ST3GAL2 ST3GAL5 STAC STK32C STK40 SUFU SUSD1 SUSD4 SUSD6 TAB2 TACSTD2 TBC1D1 TBC1D16 TBC1D19 TBC1D22B TCEA3 TCF7L1 TELO2 TG TGOLN2 TIAM1 TIMP2 TIPE3 TM4SF19 TMC1 TMCO4 TMEM144 TMEM165 TMEM184B TMEM207 TMEM242 TMEM273 TMEM61 TMOD3 TMPRSS5 TNC TNF TNFAIP6 TNFRSF1A TNFRSF1B TNFRSF9 TNFSF10 TNS1 TNS3 TNXB TOGARAM2 TOLLIP TOP1MT TOX TRAF1 TRAM2 TRAPPC14 TRERF1 TRIB1 TRIM15 TRIM25 TRIM26 TRIM31 TRIM35 TRIM44 TRIO TRIP11 TTC19 TTC7A TTC7B TTF2 TTLL3 TTLL5 TTYH2 TTYH3 TUBA1C TUBGCP2 TXNRD2 TYK2 UBE2Z UBXN1 UBXN11 UNKL USP10 USP12 USP15 USP35 UTP4 VASH1 VENTX VGLL4 VMP1 VNN1 VPS11 VPS37C VPS52 VPS9D1 WASL WDFY1 WDR73 WDR75 WNK1 XPO6 XRRA1 YPEL4 YWHAG ZBTB17 ZBTB26 ZBTB47 ZBTB48 ZC3H12A ZC3H12D ZC3H18 ZC3H3 ZCCHC14 ZCCHC24 ZCCHC8 ZDHHC24 ZFAND2A ZFR2 ZMIZ1 ZNF217 ZNF267 ZNF354B ZNF366 ZNF395 ZNF589 ZNF598 ZNF672 ZNF710 ZNF787 ZSWIM4

Column: 13059_2015_863_MOESM2_ESM.xlsx-Hypo_iMAC-mMAC-UCSC_REFGENE_NAME
Genes (12): ABTB2 ADGRA3 AOAH BCAT1 C6orf47 CCL5 DOCK2 IQGAP1 MACF1 MFHAS1 PCSK9 PLGRKT

Column: 13059_2015_863_MOESM2_ESM.xlsx-Hyper_MO-iDC-UCSC_REFGENE_NAME
Genes (43): ADAMTS2 ASPSCR1 ATP8B3 CATIP CCDC154 CCDC57 CFDP1 COMMD3 DENND3 DRC10 DYRK4 ELK3 EXT1 FOXK2 FRMD4B FYN GNA12 HFE IFFO2 KCNK5 MDGA2 MEAK7 MRPL1 NEDD9 NR4A2 P2RX1 PLEKHG4B PPP1R16B PRKCE PRTFDC1 RIN3 ROPN1L SAPCD1 SCHIP1 SORCS2 TBC1D10C TMEM132B TNFSF8 TRAPPC12 TRIM26 VANGL2 ZFR ZFYVE28

Column: 13059_2015_863_MOESM2_ESM.xlsx-Hyper_MO-iMAC-UCSC_REFGENE_NAME
Genes (25): ARSJ C6orf47 CD6 CFDP1 COMMD3 CUX2 DRC10 ELK3 FLT3 FRMD4B FYN GAS7 HFE IFFO2 IL10 P2RX1 PCSK9 PPP1R16B PRKCE RIN3 TBC1D10C TBCD UXS1 VANGL2 ZSWIM5
